Paper: PMC2763629
Source: Rummagene, which extracts columns of genes from supplementary tables. Genes are given as human symbols even where the study used another organism, and not in the table's order.

Column: v1.xml-Table_1-InjuryLevel
Genes (6): C6, C7, CYRIB, C3, C4A, CD2
